Paper: PMC11420786
Source: Rummagene, which extracts columns of genes from supplementary tables. Genes are given as human symbols even where the study used another organism, and not in the table's order.

Column: jiae159_supplementary_data.xlsx-Supplementary_Table_2-Unnamed_13
Genes (17): ATP2B4 DIP2C HBD IL23R KLHL3 LAX1 MED22 MTTP NNT OBP2B OR51E2 PKD2L2 SCO1 SMARCA5 TREML2 TREML4 TSHZ3

Column: jiae159_supplementary_data.xlsx-Supplementary_Table_3-Unnamed_4
Genes (608): AATF AFF4 AGO1 AGO2 AHR APC AR ARID1A ARID1B ARID2 ARID3A ARID4B ARID5B ARNT ARRB1 ASCL1 ASH2L ATF1 ATF2 ATF3 ATF4 ATF7 BATF BATF3 BCL11A BCL11B BCL3 BCL6 BCLAF1 BCOR BHLHE40 BMAL1 BMI1 BMPR1A BRCA1 BRD1 BRD2 BRD3 BRD4 BRD9 CBFA2T2 CBFA2T3 CBFB CBX1 CBX2 CBX3 CBX5 CBX8 CC2D1A CCAR2 CD74 CDC5L CDK6 CDK8 CDK9 CDX2 CEBPA CEBPB CEBPD CEBPG CHD1 CHD2 CHD7 CHD8 CIITA CLOCK CREB1 CREB3 CREB3L1 CREBBP CREM CSNK2A1 CTBP1 CTBP2 CTCF CTCFL CUX1 CXXC4 DAXX DDX5 DEK DIDO1 DMAP1 DNMT3B DPF1 DPF2 DRAP1 DUX4 E2F1 E2F6 E2F7 E2F8 E4F1 EBF1 EBF3 EED EGLN2 EGR1 EGR2 EHF EHMT2 ELF1 ELF3 ELF4 ELK4 ELL2 EMSY EOMES EP300 EP400 ERF ERG ESR1 ESRRA ETS1 ETV1 ETV4 ETV5 ETV6 EZH1 EZH2 FEZF1 FIP1L1 FLI1 FOS FOSL1 FOSL2 FOXA1 FOXA2 FOXA3 FOXK2 FOXM1 FOXO1 FOXP1 GABPA GABPB1 GATA1 GATA2 GATA3 GATA4 GATA6 GATAD1 GATAD2A GFI1B GLIS1 GLIS2 GMEB1 GRHL2 GRHL3 GSPT2 GTF2B GTF2F1 GTF3C1 HAND2 HBP1 HCFC1 HDAC1 HDAC2 HDAC8 HDGF HEXIM1 HHEX HIC1 HIF1A HLF HMBOX1 HMG20A HMGB2 HMGXB4 HNF1A HNF1B HNF4A HNF4G HNRNPH1 HNRNPK HNRNPL HNRNPLL HNRNPUL1 HOMEZ HOXA9 HOXB13 HOXC5 HSF1 ID3 IKZF1 IKZF2 IKZF5 ILF3 INO80 INTS13 IRF1 IRF4 ISL1 JARID2 JMJD1C JUN JUNB JUND KAT8 KCNH6 KDM1A KDM3A KDM4B KDM4C KDM5A KDM5B KDM6B KLF1 KLF10 KLF12 KLF13 KLF14 KLF16 KLF17 KLF4 KLF5 KLF6 KLF7 KLF8 KLF9 KMT2A KMT2B L3MBTL2 LCORL LDB1 LEF1 LEO1 LHX2 LMO2 MAF MAF1 MAFB MAFF MAFG MAFK MAX MAZ MBD1 MBD2 MCRS1 MECOM MED1 MED26 MEF2A MEF2B MEF2C MEIS1 MEIS2 MGA MIER1 MIER2 MIER3 MITF MIXL1 MLLT1 MLLT3 MNT MORC2 MRTFB MTA1 MTA2 MTA3 MXD3 MXD4 MXI1 MYB MYBL2 MYC MYCN MYNN MYOD1 MZF1 NANOG NBN NCAPH2 NCOA1 NCOA2 NCOA3 NCOR1 NCOR2 NEUROD1 NFATC1 NFATC3 NFE2 NFE2L2 NFIA NFIC NFIL3 NFKB1 NFKB2 NFKBIZ NFRKB NFYC NIPBL NKX2-1 NKX2-2 NKX2-5 NKX3-1 NONO NOTCH1 NR1H2 NR2C1 NR2F1 NR2F2 NR2F6 NR3C1 NR4A1 NR5A2 OCA2 OGG1 ONECUT1 OSR2 OTX2 OVOL3 PAF1 PATZ1 PAX5 PBX1 PBX2 PBX3 PBX4 PCBP1 PCGF1 PDX1 PGR PHB2 PHF20 PHF5A PHIP PHOX2B PIAS1 PITX3 PKNOX1 PLAG1 PML POU2F2 POU2F3 POU4F2 POU5F1 PPARG PRDM1 PRDM10 PRDM14 PRDM6 PRDM9 PROX1 PRPF4 PTBP1 RAD21 RAD51 RARA RB1 RBBP5 RBFOX2 RBM22 RBM25 RBM39 RBPJ RCOR1 RCOR2 RELA RELB REPIN1 REST RFX1 RFX2 RFX3 RFX5 RNF2 RUNX1 RUNX1T1 RUNX2 RUNX3 RUVBL1 RXRA RXRB RYBP SAP130 SAP30 SCRT1 SCRT2 SETDB1 SIN3A SIN3B SIRT6 SIX5 SKI SKIL SMAD2 SMAD3 SMAD4 SMAD5 SMARCA4 SMARCA5 SMARCB1 SMARCC1 SMARCC2 SMARCE1 SMC1A SMC3 SNAI2 SOX11 SOX13 SOX2 SOX4 SOX5 SOX6 SP1 SP140 SP3 SP4 SP5 SP7 SPI1 SPIB SREBF2 SRF SS18 SSRP1 STAG1 STAG2 STAT1 STAT3 STAT5A STAT5B SUPT16H SUPT5H SUZ12 TAF1 TAF15 TAF3 TAF7 TAL1 TARDBP TBL1X TBL1XR1 TBP TBX2 TBX21 TBX3 TBX5 TBXT TCF12 TCF3 TCF4 TCF7 TCF7L2 TEAD1 TEAD3 TEAD4 TERF1 TERF2 TET2 TF TFAP2A TFAP2C TFAP4 TFE3 TGIF2 THAP11 TLE3 TOP2A TP53 TP63 TP73 TRIM22 TRIM24 TRIM25 TRIM28 TWIST1 U2AF1 UBTF USF1 USF2 VDR VEZF1 WT1 XBP1 XRCC5 YAP1 YY1 YY2 ZBED1 ZBTB10 ZBTB11 ZBTB16 ZBTB17 ZBTB2 ZBTB20 ZBTB21 ZBTB24 ZBTB26 ZBTB33 ZBTB40 ZBTB42 ZBTB48 ZBTB6 ZBTB7A ZBTB8A ZC3H8 ZEB1 ZEB2 ZFHX2 ZFP37 ZFP42 ZFP64 ZFP69B ZFX ZGPAT ZHX1 ZHX2 ZIC2 ZIM3 ZKSCAN1 ZMIZ1 ZMYND8 ZNF10 ZNF143 ZNF148 ZNF175 ZNF19 ZNF2 ZNF202 ZNF205 ZNF207 ZNF213 ZNF217 ZNF22 ZNF24 ZNF257 ZNF260 ZNF263 ZNF273 ZNF280D ZNF282 ZNF3 ZNF30 ZNF300 ZNF316 ZNF317 ZNF324 ZNF334 ZNF335 ZNF337 ZNF341 ZNF35 ZNF350 ZNF362 ZNF366 ZNF384 ZNF394 ZNF398 ZNF41 ZNF425 ZNF436 ZNF440 ZNF444 ZNF449 ZNF467 ZNF479 ZNF48 ZNF501 ZNF512 ZNF512B ZNF513 ZNF518A ZNF528 ZNF530 ZNF534 ZNF549 ZNF561 ZNF574 ZNF579 ZNF580 ZNF592 ZNF600 ZNF614 ZNF626 ZNF629 ZNF639 ZNF644 ZNF652 ZNF660 ZNF664 ZNF680 ZNF687 ZNF692 ZNF750 ZNF75A ZNF76 ZNF766 ZNF77 ZNF770 ZNF777 ZNF785 ZNF792 ZNF8 ZNF83 ZNF843 ZNF90 ZSCAN16 ZSCAN21 ZSCAN22 ZSCAN30 ZSCAN4 ZSCAN5A ZSCAN5C ZXDB

Column: jiae159_supplementary_data.xlsx-Supplementary_Table_4-Unnamed_2
Genes (35): BDP1 E2F1 E2F8 ELF5 EPAS1 ESRRA ETV3 EVX2 FOXO1 FOXO3 FOXO4 FOXO6 HOXB4 HOXC4 HOXD4 IKZF2 IL6 MECOM MEOX2 NANOG NFE2L2 NFIA NKX6-1 NOTO PITX2 PLAG1 POU2F2 POU6F1 POU6F2 PROP1 SOAT1 TRIM63 VDR ZBTB12 ZNF189

Column: jiae159_supplementary_data.xlsx-Supplementary_Table_5-Unnamed_6
Genes (40): BACH1 BATF BATF3 BNC2 ESR2 FOS FOSL1 FOSL2 FOXC1 FOXC2 FOXD2 FOXD3 FOXE1 FOXF2 FOXG1 FOXP2 GATA1 HMBOX1 HOXB13 IRF7 IRF9 JUND NFYB NR3C1 NR3C2 PHOX2B RELA RFX2 SNAI1 SOX15 SRY TBX19 TBXT TCF7L2 TFAP2A ZBTB26 ZFP14 ZIM3 ZNF384 ZNF85
